Source: Rummagene, which extracts columns of genes from supplementary tables. Genes are given as human symbols even where the study used another organism, and not in the table's order.

Genes (41): AKT3 ALDH1A2 AXL CDH1 CDH2 CGNL1 COL10A1 COL12A1 COL15A1 COL20A1 COL3A1 COL4A6 COL5A1 COL5A2 COL6A1 COL6A2 COL6A3 COL7A1 COL8A2 CRLF1 E2F8 ELN LAMA2 LMO7 MMP12 MMP2 MYO15B NFKB1 SMAD2 SMAD4 SNAI1 SNAI2 STAT1 STAT2 SYNE2 TGFB1 TGFBR1 TGFBR2 TIMP2 TWIST1 ZBTB20
Column: PHY2-7-e14091.nxml--Symbol
Caption: to the vehicle‐treated group. A selection of particularly relevant genes is provided in Table **3**  Gene expression changes in ligated bemcentinib‐treated compared to ligated vehicle‐treated kidneys after 15 days. (A) Fibrosis and EMT‐related genes, and (B) Myofibroblast associated genes (Grgic et al. 2014)SMAD2SMAD4TIMP2TGFBR2COL4A6TGFB1COL20A1SNAI1NFKB1CDH1AKT3SNAI2STAT1AXLCOL5A1COL6A3TGFBR1STAT2COL5A2TWIST1ELNCOL7A1COL12A1MMP2COL6A1COL8A2COL3A1COL6A2LAMA2CDH2COL15A1MMP12COL10A1ALDH1A2CRLF1E2F8LMO7SYNE2CGNL1MYO15BZBTB20

Genes (70): AHNAK AKT1 BMP1 BMP7 CALD1 CAMK2N1 CAV2 CDH1 CDH2 COL1A2 COL3A1 COL5A2 CTNNB1 DSC2 DSP EGFR ERBB3 ESR1 F11R FGFBP1 FN1 GNG11 GSK3B IGFBP4 IL1RN ILK ITGA5 ITGAV ITGB1 JAG1 KRT14 KRT7 MAP1B MITF MMP3 MMP9 MSN MST1R NOTCH1 OCLN PDGFRB PLEK2 PTK2 PTP4A1 RAC1 RGS2 SERPINE1 SMAD2 SNAI1 SPARC STAT3 STEAP1 TCF3 TCF4 TFPI2 TGFB1 TGFB2 TGFB3 TMEFF1 TMEM132A TSPAN13 TWIST1 VCAN VIM VPS13A WNT11 WNT5A WNT5B ZEB1 ZEB2
Column: PHY2-7-e14091-s001.docx-0-EMT_n_70
Caption: lists were extracted from SABiosciences ( http://gncpro.sabiosciences.com/gncpro/gncpro.php). The gene lists are presented in the **Table S1**  Table S1. Gene lists of gene lists with epithelial‐to‐mesenchymal transition (EMT), fibrosis and extracellular matrix (ECM) related genes, metzincins, and related genes (MARGS), macrophage markers (MPh) and a list of random genes as a control  Click here for additional data file

Genes (62): AGT AKT1 BCL2 BMP7 CAV1 CCL11 CCL3 CCN2 CEBPB COL1A2 COL3A1 CXCR4 DCN EDN1 EGF GREM1 HGF IL1B ILK ITGA1 ITGA2 ITGA3 ITGAV ITGB1 ITGB5 ITGB6 ITGB8 JUN LOX LTBP1 MMP13 MMP14 MMP3 MMP8 MMP9 MYC NFKB1 PDGFA PDGFB PLAT PLAU SERPINH1 SMAD2 SMAD3 SMAD4 SMAD6 SMAD7 SNAI1 SP1 STAT1 STAT6 TGFB1 TGFB2 TGFB3 TGFBR1 TGFBR2 TGIF1 THBS2 TIMP2 TIMP3 TNF VEGFA
Column: PHY2-7-e14091-s001.docx-0-Fibrosis_n_63

Genes (62): ADAMTS1 ADAMTS2 ADAMTS5 CCN2 CD44 CDH1 CDH2 CDH3 CDH4 CNTN1 COL1A1 COL3A1 COL4A1 COL4A2 COL4A3 COL5A1 COL6A1 COL8A1 CTNNA2 CTNNB1 ECM1 EMILIN1 ENTPD1 FBLN1 FN1 ICAM1 ITGA2 ITGA3 ITGA4 ITGA5 ITGAL ITGAV ITGB1 ITGB2 ITGB4 LAMA1 LAMA2 LAMA3 LAMB2 LAMB3 LAMC1 MMP11 MMP12 MMP13 MMP14 MMP15 MMP2 MMP3 MMP7 MMP8 MMP9 NCAM1 POSTN SELL SELP SPARC TGFBI THBS2 TIMP1 TIMP2 TIMP3 VCAM1
Column: PHY2-7-e14091-s001.docx-0-ECM_n_62

Genes (70): ADAM10 ADAM11 ADAM15 ADAM17 ADAM19 ADAM23 ADAM33 ADAM8 ADAM9 ADAMTS1 ADAMTS12 ADAMTS14 ADAMTS15 ADAMTS16 ADAMTS17 ADAMTS2 ADAMTS4 ADAMTS5 ADAMTS6 ADAMTS7 ADAMTS9 ADAMTSL1 ADAMTSL2 ADAMTSL4 ADAMTSL5 BMP1 CD44 CERT1 COL10A1 COL1A1 COL1A2 COL3A1 COL4A1 COL4A2 COL4A3 COL4A4 COL4A5 COL5A1 COL5A2 COL5A3 COL7A1 DNAJC4 ELN EMILIN1 EMILIN2 F3 FAS FBN1 FBN2 FN1 HIF1A HIF1AN HYOU1 IL1B ITGA3 ITGAV ITGB1 ITGB3 LAMA1 LAMA2 LAMA3 LAMA4 LAMB1 LAMB3 LAMC1 LAMC2 LAMC3 MEP1A MEP1B MGP
Column: PHY2-7-e14091-s001.docx-0-MARGS_n_124

Genes (54): MMP15 MMP17 MMP19 MMP2 MMP24 MMP25 MMP28 MMP3 MMP7 MMP8 MMP9 NFKB1 NFKB2 PAPLN PLAT PLAU PRG4 SERPINE1 SERPINE2 SPARC SPP1 TGFB1 TGFB2 TGFB3 THBS1 THBS2 THBS4 THSD1 TIMP1 TIMP2 TIMP3 TLL1 TNF TNFAIP1 TNFAIP2 TNFRSF10B TNFRSF11B TNFRSF12A TNFRSF13B TNFRSF14 TNFRSF1A TNFRSF1B TNFRSF25 TNFRSF4 TNFRSF9 TNFSF10 TNFSF13 TNFSF15 TNFSF9 VEGFA VEGFB VEGFC YBX1 ZCCHC2
Column: PHY2-7-e14091-s001.docx-0-cont

Genes (11): CCL17 CCL20 CCL22 CXCL10 CXCL9 F13A1 IGF1 IL27RA NOS2 SPHK1 STAB1
Column: PHY2-7-e14091-s001.docx-0-MPh_n_13

Genes (61): AFAP1L1 AGXT2 ALDH2 ALKBH8 ANXA8 AREL1 ARHGAP44 ARHGEF4 BMF BSDC1 BSND C8G CALHM2 CANT1 CAPZA2 CKB CORIN CRTC2 CXXC5 DCAF10 DDX3Y DNAJC30 DUSP10 ELOB EMC3 ENTREP3 FAM229B FANCL GATAD2A GGCT GGT1 GPR18 GRB14 GTF2E1 HADHA HAVCR2 HCFC2 HIC2 HOXC9 HOXD4 HSD17B12 IARS1 IFT27 JAM2 JAM3 KATNBL1 KCNC3 KCNH1 KCNK6 KCTD10 KLHDC2 KPNA4 KPTN LGALS4 MAD2L1BP MADD MFSD6L MTHFD2L MYO1G NBR1 NCEH1
Column: PHY2-7-e14091-s001.docx-0-Random_n_100

Genes (27): NFATC1 NOP9 NUAK2 NUP43 PACS1 PICK1 PLEKHO2 PRPF40B RBM26 REG3G RIC1 RPLP0 RTKN SEPSECS SMPD1 SOS1 STK3 SULT1B1 SUSD4 TBCE TBL1XR1 TLE3 TMEM230 TPP2 WHRN ZFAND1 ZSCAN12
Column: PHY2-7-e14091-s001.docx-0-cont_1

Paper: PMC6536582
